Paper: PMC9178800
Gene lists read by software from the paper's tables and supplementary files (Rummagene). Names were converted to human gene symbols, whatever the organism studied; row order is not kept.

Column: 12890_2022_2011_MOESM2_ESM.xlsx-matched-TCGA-LUSC-immune-exp-te-Table_S1_the_results_of_differential_expression_analysis
Caption: signature genes in normal and tumor tissues (Fig. 11), including three upregulated genes (ANKLE1, PPP1R**2**)  Additional file 2: Table S1. The results of differential expression analysis
Genes (13): BTLA VTCN1 PDCD1 CD47 CTLA4 HAVCR2 CD274 ICOS LAG3 SIRPA TNFRSF9 TNFRSF4 TIGIT
